Paper: PMC7985621 (part 2 of 3)
Gene lists read by software from the paper's tables and supplementary files (Rummagene). Names were converted to human gene symbols, whatever the organism studied; row order is not kept.

Column: mmc2.xlsx-TB2_versus_Negative-Unnamed_1
Caption: Supplementary file 2SDE transcripts TB1 vs negative tube, TB2 vs negative tube at V1, in IGRA+
Genes (2240): NR1D2, HSD11B1, MTMR4, SNAP23, SETDB2, DDX60, ADCY4, C1GALT1, ZNF728, FOSL2, MRPS35, NFXL1, ZNF81, SH2D1A, EXOSC4, FNDC3A, ANXA2R, MOB3C, DENND2D, RIMKLB, TTC5, NIPA2, ESPL1, REM2, CPQ, MRPL35, RNF103, SYK, HS1BP3, NAB2, GTPBP4, PLAAT4, MSRB1, TCHP, FPR1, ARHGAP9, TLE4, SASH3, AGTRAP, SORL1, BABAM2, MIS18BP1, PDE3B, MRC1, CNNM3, CMPK2, SLC2A1, BACH1, EIF3L, CYBB, LIPN, REEP5, SEC14L1, VPS4B, RRP12, PSMA1, DENND3, SF1, IQSEC1, HPCAL1, RAB5IF, ITM2C, TIMM10, PLIN5, TGFBR2, PLAGL2, PLXDC1, IFI44, NAB1, GIMAP4, PSEN2, MAD2L1BP, INTS6L, ZNF14, PLEKHO1, SYNE1, NRG1, LCE1A, GCNT1, TRIB3, BAZ1A, LETM1, PSMB4, FBXO2, XRN1, CDV3, NR3C1, OCIAD2, CD93, CPNE7, SOFU1, TADA3, ITGAM, ORC4, LYRM1, MAPK14, GLTP, TRAFD1, PRR7, SBNO2, TNRC6B, ALAS1, CISH, SRBD1, ARRDC2, MIDEAS, SNX13, FKBP6, PECAM1, PTPN7, MAPK1, ARL5B, XAF1, RPS6KA1, COLQ, PPCDC, RUNDC1, KRT10, UPB1, PRR5L, CUL4B, ZNF658, RTN3, MEF2B, NDEL1, TAPT1, NDUFAF1, HLA-DRB4, ZFTRAF1, C1RL, ZNF24, CFAP58, STK26, H2AC6, APOL4, PPM1B, LYN, NHS, BST2, KDSR, SLPI, CASP1, ZC3H4, MRPS34, SIRPB2, KCNAB2, PSMB3, TDP2, SLC1A7, DUSP6, YRDC, BATF2, PPA1, PKN2, BRCA1, ZNF721, ABHD14A, RAB6C, RETREG1, SGK1, PDIA3, SCIMP, SKAP2, H2BC17, NDUFV3, NUDT7, PLB1, DOT1L, LCLAT1, WDR91, SLC71A1, P2RY2, FCMR, FSCN1, DYNLT3, TM2D1, CD74, HP, C12orf75, HM13, SERPINA11, CCDC71L, TREML2, HECTD1, HMGB1, N4BP2L1, CSF3R, CMC2, NLRC5, TRAPPC2B, SLC38A1, UBAC1, TPRG1L, SPATA2L, JUNB, ATG2A, GKAP1, CREBBP, ZDHHC23, SMNDC1, PC, IFNGR1, TIFAB, CD84, ASNSD1, DDX21, SMIM14, CLEC4D, RPS6KA4, KRT23, SP100, CABLES1, ENTPD4, EPC2, IL31RA, HSDL2, MCRIP2, PRDX1, P2RY6, PAOX, GNS, TRMT1, SLC35E2B, RASSF4, FBP1, RPGRIP1, CARD6, NFKBIE, TMEM170B, TMEM229B, TLR1, ATP7A, HLA-DQB1, IGBP1, CAMP, CHMP4B, MYBL1, C5orf15, QPRT, C9orf152, ADGRG1, NCOA7, IL17RB, FFAR3, DENND4B, PDSS1, CKAP4, GUCY1B1, LY75, KIF1C, LPAR2, LARP1, GNG5, PPM1N, CIB2, CCDC28A, GPR108, ARRDC4, PRSS41, CD47, CITED4, ORAI3, PPP2R5C, PTGER2, FCER1A, TBC1D15, DPEP2, TMEM71, MYO1G, ZNF561, TMEM14B, CST6, SRGN, RGL2, FLT1, SWI5, PABIR3, POMP, RAB11FIP1, NBN, TSPAN17, SUPT6H, SPNS3, DPM3, CUL1, STARD3NL, TUBGCP3, PIGK, SULT1A2, OTUD1, GBP5, BPNT1, RAB24, COPZ1, ZXDB, PICK1, RAB13, SIRT1, FRMD3, METAP2, GSTK1, VPS13B, GBE1, FLT3LG, SLC26A11, COQ10B, PTTG1, KIF5B, VAT1, PSMA4, ZMAT1, SMARCAD1, TMSB10, SRSF11, PIP4P1, PCMTD2, PIK3AP1, TIFA, CBR1, UBE2Z, HSPA14, PLIN2, CXCL8, ZNF710, SLC2A6, RAD21, HLX, BTNL8, TNFRSF10C, ZNF626, RNF213, ZCWPW1, SSR1, RAB31, NEMF, NECTIN3, SFT2D2, ZFAND5, MAN2B1, GAPT, IRAG2, SPPL2A, CTTNBP2NL, ELAPOR1, PTPN6, KCNE5, MITD1, SRA1, TOR1AIP2, LRRC70, ZNF224, SLC38A10, ZMYM6, PIP4P2, ZNF518A, SULF2, RCN1, NUP98, INAFM2, ZNF671, MEX3D, DDX1, SLITRK4, MMADHC, FAM217B, SMCO2, RNF141, POPDC2, XRCC4, PLEKHG3, FHAD1, PLXNA3, MAK, GRIPAP1, ANXA3, ADK, SLC20A1, WTAP, CMTR2, TMEM205, SLC25A19, TRAF3IP3, NIT1, SUPT7L, HINT1, XPO1, RAB12, ERO1A, TRMT5, IDO1, MPZL3, GCSAM, ATG16L2, YJU2B, ITPRIPL2, CYBA, CACNB4, TMEM184B, ZNF615, HLA-DPB1, AIDA, PM20D2, MMP24OS, TMED7-TICAM2, EYA3, PRKRIP1, ANKRD13D, FAM222B, TMEM208, FBXL13, DSN1, SLC31A2, ARL2BP, OGA, INHBA, CRTC1, ALDH1A1, TCEA1, LOC728392, BORCS5, HAAO, HLA-DQA2, UBE2B, AP1AR, GSAP, CDCP1, PLA2G4C, NPEPL1, FKBP2, SIRPG, KRT72, CDK19, DHRS1, LPCAT2, MMP19, GM2A, MIDN, HEY1, ORAI1, KLF5, GSN, MICALL2, EXOC3L4, LAMTOR4, HELB, PRELID1, TMEM106A, ZNF200, ARHGAP17, MSH6, EIF4E3, MTERF4, SLC49A4, IFI35, LIMK1, FTH1, GOLGA8M, SLC25A28, C16orf54, MRPL14, ZMYM2, IL2, CPNE5, SPON1, PPM1A, APBB1IP, SHFL, PRRG4, NFKB1, XKR3, GGT5, PAIP2, PPIP5K2, F3, TNF, SIGLEC5, MT1HL1, RBM5, HMGCR, ZNF705B, FCGR2B, MT-CYB, CAVIN3, CAPNS2, RSBN1L, CAPN3, SIAH2, GPR65, PTGS2, NXT1, GON4L, FEZ1, H2BC14, ANKRD13A, TPST1, CEP192, MPC1, HOMER3, OLFML2B, KDM4C, ARFIP1, DNTTIP2, CNEP1R1, FERRY3, GLS, LMNB2, CDC42, OSER1, RNF112, IL4I1, RNASEH2C, SP110, NDUFS4, KLF10, PARP9, NDUFAF5, CIBAR1, MLKL, SRSF3, APOL6, PSMA5, ZNF33A, CACNA1I, BNIP3, PIAS3, UNC13D, SUZ12, RABEPK, CYB561D2, AKAP9, C21orf91, ST3GAL5, MT1B, ZNF586, EIF1B, TGIF1, H2AC17, IL2RA, KIR2DL2, DOK3, AGTPBP1, KREMEN1, ACACB, RRN3, TKTL1, LAG3, VPS18, PI4K2B, IGF2BP3, GABARAPL1, PLSCR2, TMEM260, DDIT3, ZBP1, PAWR, ADGRE3, TIMP2, NIN, PI3, STX17, ARHGAP4, EPHA4, GASK1B, ADD3, PLEKHG2, NUCB1, GNB4, BCAS2, HYAL4, RTN4, CD52, HMGB2, GBA1, CEP57, TKT, ARHGDIB, GLT1D1, FRY, GBP2, PPP2R3C, SLC50A1, DLL1, PTBP3, ULK2, PTPRS, B4GALT4, MTCL3, DYNLT1, IRAG1, PFKFB4, MIA2, ZNF92, ARL2, ICAM1, LILRA1, RGS16, PTTG2, TK1, FHIP1B, CXorf38, RB1CC1, KDM7A, TUBA1B, ATG7, NAPB, LRRK2, FOXO3, TAF9B, MGST2, FYTTD1, CWC15, PRKACB, SNRPA1, RNF181, APBB3, B4GALT5, HAPLN3, PLSCR1, ZNF683, PIR, MAN2A2, GK, NUBPL, RAPGEF2, ZFP36L1, CRBN, MAP2K4, RBMX, JDP2, FAM32A, RGS1, PRXL2B, PELI2, SERPING1, RAB11FIP3, SLC22A4, MICA, BFSP1, KLRB1, MT2A, ABCF1, TTC7A, ACCS, MAP3K2, GPR155, FZD2, WARS1, TNFAIP8, ACVRL1, TMEM120A, LAYN, GLIPR2, RAPH1, SMCO4, ZNF844, NECAB2, CAB39L, UBR1, SLC35E1, ATP2C2, TNFRSF18, MPC2, B2M, PRPF18, CLK1, ZC3H12A, ATOX1, NR4A3, GCC2, GRAMD1A, IDH1, ARHGEF18, SSH2, UBQLNL, HENMT1, EDEM2, CDR2, FOXP3, KIAA0040, FCRL2, IER5, ADI1, RNPC3, RBM39, PROCR, RAB27A, TDRD7, ZNF714, TAF4B, ISG20, CAVIN1, RBBP9, TMT1A, THBS1, EIF5A, EDEM1, CLMB, SLC9A9, DUT, CTSZ, CMTM2, ZC3H3, SUMO2, VNN2, LMTK1, PCM1, PELO, TNFSF10, TBK1, GLIPR1, OPLAH, TSPAN4, ZBED5, TMEM158, IL18BP, HLA-DQB2, STN1, TAF13, FCRL6, ERAP2, SLC16A6, VNN1, APOBEC3B, ELF4, DLG5, CYBC1, DRC2, PACSIN2, CD38, LGALS12, SIGLEC14, VWF, TMC8, SLC25A45, NR6A1, ZXDC, SEPHS2, LAP3, RBM34, FCER1G, PHPT1, SOCS1, TRMT13, LMO4, TREX1, RGCC, EPHX2, FAM9B, IL18RAP, TOGARAM2, GUK1, MICB, RAB5C, WIPI1, HNRNPDL, LRRC61, IKZF5, PPM1F, PGLYRP1, CYLD, CD274, PRMT2IP, RNF135, CCNY, C19orf25, STYX, EZH2, C1orf122, PLPP1, PRDM1, CD27, UTP11, PCNX4, SLC35A2, SEC24B, MVP, EAPP, TMEM272, FRAT1, IDO2, TSC22D3, SP3, ZNF219, NME8, RMI2, CFB, COXFA4L3, PHACTR1, RPP25L, SPINT2, TCP11L2, TNFRSF10D, AEBP2, SLC19A2, CYTIP, SSBP2, SH2D3A, SAR1A, MT-ATP8, NPL, C2, MPPE1, DESI1, CDKN2AIP, STAT1, GAB2, SLC17A5, VCPIP1, ZBED11, BNIP5, VGF, RILPL2, NUDT18, CASP10, ATP6AP2, HLA-DOA, AMT, RNASEK, TUSC2, BTN2A2, BAZ2B, ZSWIM4, RILP, SQOR, ABTB1, MAPK8IP3, CLEC7A, STOML1, HNRNPA1L2, SH3KBP1, DNAAF11, C12orf42, PAICS, BIN2, GTPBP8, DZANK1, SLC37A3, YWHAG, PSMB2, ETS2, EMILIN3, ING3, CTSS, BASP1, BAK1, PNRC2, PDLIM7, CTDSPL2, HMGA1, SNX29, NAIP, SPPL3, ZFP62, HS3ST1, DAPP1, HSPBAP1, MOV10, PYHIN1, TGFB1, LRG1, APOBEC3A, TMEM91, TMCC1, WDR26, SLC38A2, CD2, SOCS2, FBXO6, SNORC, CARF, HNRNPR, MYL12B, TANK, TUBB6, ACP5, NPHP3, BDP1, FBXL20, FGF13, STX12, ANKRD33B, RAP2C, COTL1, PIGA, ABCC3, TRIM69, CLEC4E, LIMK2, RGL4, ESRRA, PRAG1, RAF1, PREX1, C1QTNF12, AMPD3, SPATC1, TEPSIN, TNS3, PDK4, CTSA, COL5A1, IRF1, NMI, JAML, DCAF13, TBXAS1, PLBD1, CYP20A1, RNPEPL1, CIMAP1B, NKX3-1, IRAK3, DNAJB5, GPR18, MT1E, MR1, OGFR, SPART, KANSL2, ASAH1, STMP1, LAX1, PHF2, CCRL2, HRK, TMEM88, UBE2E1, MPP1, ZBTB20, SMC4, PRAF2, CSGALNACT1, STAMBPL1, DAPK2, ADAM19, EPC1, DIS3L, CTBS, C3orf18, RPL34, COX8A, PNPT1, DUSP5, LIN7A, RELB, PSPN, AP4E1, PLGRKT, CASP4, LRIG1, NFYC, FNDC3B, LEF1, MAD2L2, VPS37C, IL13RA1, UPF1, CLIC4, SIGIRR, STOM, SLC44A1, EMC9, DOCK5, PPIF, H2BC11, TPPP, CHPT1, CTSH, FANCA, IFI6, AGAP3, CD40LG, AIM2, SCRN1, FAM20A, TRPV2, NANOS3, SRPRB, SP140L, CFLAR, NOP58, IPO4, PTBP2, KMT2C, HSD17B4, TRIM27, HTRA1, CIITA, ZNF33B, PSMB9, ECE2, TGM2, EGR2, PGM2, VAMP3, PDCL3, USP49, IRF7, HLA-DRB5, SBK3, KARS1, TUBE1, CAMKK1, CERS6, CCNDBP1, BORCS7, MAPRE1, TFEB, MOSPD1, NBR1, TMX2, CDC42EP1, DRAM1, CTSB, CALM3, PSME2, RHOH, PLEKHG6, EIF4E, IFI27, IL1R2, ASIC4, DDX20, VCAN, STX11, ARSG, CXCL10, SCARF1, TCF25, DBN1, ZNF429, ANG, LPAR1, RNF157, DDX60L, HLA-DRA, RFC5, GBP1, ALG13, SACS, RUBCNL, EIF4G2, C1orf174, ARHGAP25, SRPK2, LAMP2, ZNF621, MAST4, MANBA, IER2, DNTTIP1, HLA-DMA, RAMP1, TFF3, SCO1, GPR160, ZNFX1, IL6ST, KDM6B, JAK2, TMEM176A, ZNF729, EGR1, ANXA2, CLEC4A, NEDD9, C6, P2RY14, S100A12, EIF6, MATCAP1, CYSLTR1, CSAD, THAP12, NPDC1, HEXIM2, HLA-A, LLGL2, RASSF1, SNX12, SLC12A9, CDC50A, NACC2, BATF3, RFC1, TFPT, HCAR1, RASGRP2, TLR8, ZNF614, MRPL9, AHCTF1, TCF4, SLC31A1, HP1BP3, IBA57, HMG20B, PNPLA1, SPR, ELP4, H2BC12, SEMA4C, TMEM185B, P4HB, TPM3, P2RX7, CAMK1G, ACSL1, FUOM, INSL3, ALCAM, FBXO33, IKZF4, TNFRSF12A, CAMK2D, HMGN2, NHSL2, MYO1F, FAM204A, CAMK4, CD81, SEC24D, APC, TM6SF1, NCR3LG1, DTX3L, SARAF, NGLY1, LY86, SLC8A1, RNF139, NSUN7, PLCG2, SECTM1, SIRT6, CFP, GORASP2, GABPB1, PANX1, POLR2J2, UBQLN2, NKIRAS1, MYADM, SNX10, H2BC3, BCKDK, TNIP2, HSD17B11, RMC1, LPIN1, C3AR1, CCL4L2, PYGL, PSMA2, ANKRD36B, F13A1, PBXIP1, CWC25, CRYAA, OSTF1, H2BC13, ENTPD1, TAF10, TUBG1, TICAM1, RNF24, PHF14, RNF130, MIEF2, COL18A1, HLA-DQA1, NRM, C9orf72, PPTC7, NDUFA5, CD69, TRIP10, TOR4A, SDC4, TNFRSF8, IL13, PROC, NT5DC1, SEMA4A, NMNAT1, PPP1R26, CD163, ZNF160, AP3D1, RTKN2, ZNF345, ATP8A1, GRK6, MTHFD1, ZNF593, ITM2A, FGR, CMKLR1, LTBR, BLOC1S3, APOBEC3G, PPP1R12A, C11orf58, MAGT1, MRPS9, SIDT1, VIPR1, JADE1, EIF2AK2, DCUN1D3, CEBPB, ATOSA, GYG1, ZNF775, SMIM26, KLHDC8B, USP36, TMEM175, CCDC47, WDR97, FCGR1A, IFIT2, PSMB10, SLC27A3, TACC3, FCER2, PTGIR, PAG1, CTSF, TAP2, TLE5, RBM4B, ZNF268, WBP11, ARHGEF2, KLHL5, LILRB4, ADAR, OGT, UBE2D1, SAPCD2, PPP1R17, H2AC20, DDIT4, PARP14, PDCD1LG2, MNDA, PDXK, MTSS1, TMBIM6, FHL3, CCR3, GLUL, KLC2, RASSF2, CASP5, HECTD4, MAP4K4, CAPG, BEST1, ATF2, KIZ, HLA-DRB1, SSTR2, CMTM3, FMNL3, MME, SLC37A2, FCHO2, APOBR, SDHAF3, BTG1, TSPO, TAPBP, UBE2L6, SZRD1, ZNF12, RELT, DHX58, ANXA11, ATP1B1, C3, TMBIM4, GPX3, HLA-C, FAM162A, GZMA, ABAT, SNX8, C1R, H2BC18, GLRX5, NUDT16L1, LBH, BRWD3, SIPA1L2, STEAP4, FGD3, EHD4, RCBTB2, PLXNC1, INSIG1, ZMYND15, EHBP1L1, CSF2, FAM3B, ACTA2, ZFYVE1, UIMC1, LXN, UCHL3, PIM3, FCGR2C, RHBDF2, CD14, MAFK, BLVRA, RAB3A, WDR33, RNASE1, CACNA1A, CIDEC, GLI1, FLI1, ARHGAP15, ZNF776, ORC5, HLA-G, STK3, COMMD4, MRPL3, C1QB, CBLN3, CGAS, PTPN22, USP19, DHRS12, ZC3HAV1, VAMP5, TXN, NINJ1, FAM174A, CARD16, TM9SF4, CALCOCO2, ANXA7, SLC25A16, TNFSF13B, PTPN1, STAB1, CCL3, ASB2, IL1B, YPEL5, IFIT3, TNFRSF10B, TASOR2, C19orf12, PCOLCE2, MED21, EEPD1, ZBTB7B, EGR3, FCGR2A, TENM1, IL7R, C19orf33, STARD7, IRF5, SLC30A7, SLF1, TXNIP, CHN1, PSMB8, IFI44L, CLC, SLAMF8, LYAR, CHMP1B, NFE2L3, ANXA1, OMA1, CCL5, CCR1, CD40, TMEM245, ITPKC, IL1RN, FBXL8, SERPINB9, GOLM2, TAGAP, STAG2, DOCK11, KCNN4, BET1L, CHRM4, PARP2, SLC25A22, CDKN1A, N4BP1, MIIP, SMARCE1, TMC4, P2RX4, HLA-DPA1, AIFM2, SFPQ, B3GNT5, PDE4B, TNFRSF4, IL10, IFITM1, MC1R, PGD, ACSL6, ARHGEF10L, BLOC1S5, CES1, TNFRSF9, SPATS2L, TXNRD1, PDPR, TRIM21, ASCL2, USE1, CSTF3, DPH5, WASF1, LRRFIP1, BST1, ABHD4, CHUK, GPA33, BKGD, MYOF, ADO, RNASE6, MEGF9, RSAD2, IL1A, TPMT, CFDP1, CTRC, THBD, EMSY, TNRC18, LACTB, FGD4, CCR2, MFAP1, SENP7, DOCK4, KLHL21, SPSB3, JARID2, RIMBP3, WDR41, FYN, GIT2, TFDP1, SHISA5, ING5, PSMA6, TNFAIP6, XRCC1, ICAM3, SIGLEC16, NCF2, EGLN1, HLA-B, CD53, COL8A2, MAJIN, IL32, SHISAL2A, ZNF236, DRC8, ZNF727, IRF8, GTF2IRD2, CSF2RB, ARHGAP31, TPM4, C2orf80, ALB, APOL3, TCF7, DGKD, PWWP2A, MTF1, CCND2, MPEG1, PRKCZ, NUB1, ZYG11B, CEP120, DHRS7, MRFAP1L1, IL27, HIVEP1, FES, CHST7, SH2B3, MTMR10, KCNJ10, VRK1, MCTP1, SUSD6, ITGA7, TGM3, SH3YL1, RALGAPA1, TVP23C, FHDC1, MIA3, ETV7, USP39, FBXO9, RNF38, STAT2, AGPAT3, ILK, C1QA, FCGRT, GMCL1, RHBDD1, SYNJ2, ITGAV, ACTB, LMTK2, COL16A1, RALGAPB, KLHDC7B, BCL2L12, KMT2E, XIAP, DPY30, SIRPD, SLC9A8, TALDO1, PID1, LAPTM5, TIMP1, TRMT61A, TREML4, TRNT1, TLR2, NIPAL1, TNIP1, LRRC59, TBC1D2, TNNI2, APOBEC3D, MYL12A, TAP1, ZNF253, IFIH1, PASK, LPIN2, MX1, ADRA1A, HCAR2, GK3, PSMA3, SRSF6, EVI2A, LMBRD1, BCL3, GPR162, RAB7B, GFOD1, TUFT1, GBP7, PLPP3, ASPHD2, ECE1, MST1, CFAP70, NELFE, EXOSC9, IL3RA, FAP, SIRPA, TPP2, CXCR4, LDLRAD4, CEP20, SSBP4, ALPK1, LPCAT1, SAXO6, OSBPL8, IL15RA, COLEC12, GCH1, RIPK1, PARP10, ADPRH, SLC49A3, FBXL3, RLIG1, BSPRY, FIRRM, NOL3, PALLD, LILRB3, CPPED1, FAM241A, YJU2, INO80E, CFAP410, LIN54, LYPLA2, PNPLA7, RHEBL1, FBXL4, NADK, SNRNP27, F12, RAB8A, PKIA, CLK4, ANTXR2, REPS2, TAFA2, HERC5, LOXHD1, SERINC3, MCUR1, NUP85, GARIN4, LY6E, RPTOR, ZNF672, USP9X, SCARB1, NACC1, PTGR3, GABPB2, TFE3, TRIM24, HPS3, CREB5, P2RY8, KIAA0232, TEP1, OAS3, ARHGEF4, HNRNPH3, DHDDS, OPA3, HDGF, PPP1R14B, CTSC, IFIT5, CMTR1, MIA, UBXN8, MRPL12, KEAP1, PHKA2, CCL8, PAF1, IGSF9B, TMEM176B, ZNF267, TNFRSF1A, SETD9, DGAT1, TRMO, LRRC75A, ATF5, BCAR3, EEIG1, NDUFV2, EPOP, C17orf107, UBE2D2, TESK2, H1-2, C6orf89, FERMT3, VPS8, ZNHIT3, MYO7A, SNTB1, FABP5, S100Z, CEMIP2, GART, CXorf65, RBP7, SLC11A2, SLC6A12, NUP133, KCNJ15, CDKN1B, HLA-DMB, PINK1, NDUFC2, MTHFD1L, TNFSF15, KLHL24, RGS14, SERPINA2, TMEM127, NUPR1, CDK3, PSMB1, SPAST, PIM1, TMEM179B, HLA-E, INAFM1, NLRC4, H2BC9, CRYL1, SNX27, TRAF2, VSIR, KLRG1, PPM1D, SERPINA1, RELL1, NELL2, PRXL2A, MBIP, RSRP1, TOR1B, STAT5A, CEP170B, KDM4B, SLAMF7, GPR107, EDN1, SLU7, ARAP3, MCEMP1, NFYB, MAP3K3, FBLN5, NLRP12, PARVB, CDC42EP2, SLC9A7, EBI3, SLC24A3, CYTH3, SOD2, LY9, TADA1, HCAR3, CXCR2, BNIP3L, ZNF493, HIVEP2, RHOU, GPR84, OGFRL1, CXCL11, ARMCX5, CCNL1, TUBB, HNRNPA1, JAK3, UBE2W, MYO1E, PHLDA2, AKT1S1, PABPC4, COPS9, WDR55, GBP4, SNX20, RPS23, ZNHIT6, MAGEB1, RER1, TNFRSF10A, ZNG1E, CAPZB, LYVE1, CILK1, CASS4, GNG10, TRIM26, IL2RG, SH3BGRL, INKA2, PDE2A, SEMA7A, PMAIP1, ZNF100, MDGA1, ACP1, CCSAP, STK16, IGFLR1, MGAT4A, DECR1, TRIM22, ERI1, CAPS, PLXNA1, APOL2, SLC41A2, EZH1, NARF, MAP3K5, CNPY3, DNAJC1, ABCA7, NUP62, GSDMD, AK2, DEPP1, TMEM204, SLAMF9, CORO1A, ADGRE1, ZBTB32, CDKN1C, TMIGD3, AIG1, CLEC6A, ABHD5, ITM2B, ADARB2, FANCD2, MGRN1, PSMC2, NABP1, WDR5, EHD1, C3orf38, SGF29, IRS2, GALNT7, TLR5, MBOAT7, LAMP5, CDK6, UPP1, SLC19A1, NDFIP1, CTAGE4, ARMC9, FTL, LGALS1, OGG1, TP53INP1, RASSF3, KCNE3, PSTPIP2, ZDHHC5, MYBPC3, SDS, DCANP1, BBS10, DIAPH2, PIM2, HEATR5A, LMNB1, MTHFD2, CH25H, BYSL, VEGFA, SAMD9L, LRRC8B, YEATS2, LTO1, GTF2B, POLR2G, IL15, PSME1, MAPK1IP1L, CALHM6, SDCBP2, JCHAIN, AGO4, HAL, SATB1, TRIM25, ECHDC2, BCL2, LILRA3, PLEKHB2, FBXL5, PARP11, HMOX1, HLA-F, THEM4, SPRY2, GRINA, CYP27A1, C1GALT1C1, SLC45A4, MFSD1, FAS, FFAR2, SAP25, MMUT, APOBEC3F, MSL1, MSR1, GBP3, KLHL9, CCL3L3, ERN1, STARD8, SAMD4A, KCNJ2, MRPL45, CLCN5, KDM1B, TFAM, ARMCX2, TBC1D2B, RNF19B, TMTC1, EMC2, SCRN3, CNRIP1, ZFP36, MAST3, TANC2, TMEM154, KRABD4, VPS37D, TRIM5, CRADD, JAG1, HLA-DRB3, RARA, PTAFR, CD302, OSCAR, PRKAR2B, BATF, ZNF558, OARD1, NECTIN2, LY6K, ARHGAP27, MGARP, SCO2, BUB3, AMPD2, PPP4R3A, RTP4, UBE2S, FGFBP2, PLAU, IRAK2, CCL19, TRIB1, FAIM, MED4, PHLDA1, NFKBIZ, ZNF580, S1PR2, RHOC, PML, SNAPC1, LEP, C1QC, SPP1, HELZ2, TTC7B, RFX5, ADGRE2, RTN2, STK11IP, ADAM15, YWHAH, CCDC28B, KLHL1, SLC25A30, YPEL3, STAT3, TIPE2, CCDC174, PICALM, UBD, CLEC4G, TMEM243, NOP10, IFITM3, SERPINB1, SLFN12, CYP4F3, CCAR1, LAMP1, RAB44, SLC25A44, UBR4, SCML4, LSP1, HTRA2, CXCL9, ELOC, RBCK1, ICOS, SEC24A, MNMIP1, SPIDR, EPSTI1, STXBP3, PIGC, DRAM2, ZNF782, JMY, CASP7, GATA2, CEP63, ZNRD2, OAS1, PITPNC1, DRC4, PARP12, ZMPSTE24, CRYZL1, PLOD2, NEU1, MB21D2, RALB, BCL2A1, GSTO1, ORMDL2, DYM, COPS3, CXCR1, LILRA4, CBFA2T2, BRCC3, BRD1, CA4, SLC16A10, LILRB1, CAST, PSTPIP1, CASTOR1, SAMHD1, RNF125, MAFB, LIPA, SNAPC2, CBFA2T3, DLK2, RNF149, FGL2, GPBAR1, AFDN, ETV6, OAS2, NECAP2, CCDC32, DPY19L2, ZNF469, SRXN1, ZNF430, BOLA2B, CYSTM1, OSBPL11, MERTK, NCBP3, TBC1D10C, CFAP184, TM2D3, NUP35, MARCKSL1, MAP3K13, PTP4A3, SOS2, CRISP2, SP140, PDPK1, ARHGAP26, KANSL1, FAM117B, CD28, UBXN11, HERPUD1, TMX4, SLC12A4, PLCB2, SNX18, MMD, AHCYL1, NPEPPS, INPP5D, CEACAM1, METTL23, CHP1, CAPZA1, LEPROTL1, CLN3, IL4R, IL6, MEF2D, PTPN12, SLC6A13, APLP2, MT1A, HK2, ALG1L2, RAB37, NHSL3, P2RX1, LAMB3, NHERF1, TGFBI, VOPP1, APOL1, CCDC91, CBX3, MDK, ASGR1, ISG15, KDM3A, USP42, CTRL, WDR48, AKAP10, KLF3, GSR, DSE, RELA, CISD1, TMX1, ANKRD22, RGS2, ADAM17, VSIG1, MBP, AGRN, ZNF655, ST3GAL6, FKBP1A, SPATA21, VPS9D1, TRIM56, SEC61B, IRF4, PSMD3, HNRNPF, TJP2, ZNF256, PUS3, SAMD3, ARL6IP5, CYB5A, RBM33, RABGAP1L, PFDN2, SLC45A3, HEATR1, CDK13, RIMS3, SULT1A4, HEXB, TAMM41, VASP, LAMP3, PLEK, HACD4, BRD8, EML4, GNL2, RBM20, SPOP, ANKHD1-EIF4EBP3, BID, ACYP2, CDA, CDS1, PPP1R12B, ZNF441, SORT1, FLOT1, SLC16A5, DUSP23, ARHGEF26, SH3BP2, RHOQ, CACNB3, KAT6B, NCF1, CALML3, TNFAIP2, RBL2, S100A8, BMAL2, TET2, TYW1, RPL22, ARHGAP5, IGFBP7, SCPEP1, HLA-DOB, MXD1, SLFN11, ANAPC1, ABCC5, CACFD1, ANAPC13, NEURL3, BACC1, NEK4, GPR183, SGPP2, RPS24, TFEC, PDK1, PLGLB1, H2BC5, RTF1, CDKN2D, RUNX1, CHMP2A, SLC40A1, MID1IP1, AKR1A1, SIVA1, IL17RA, CX3CR1, DPYSL2, RNF144B, MYO9B, CP, TERF1, ZEB1, PPARGC1B, WASHC5, RIPK2, FRAT2, ZNF350, ATP1B3

Column: mmc6.xlsx-Sheet2-Functional_classification_of_unique_genes_significantly_differentially_expressed_over_time_and_between_patient_cluster_groups_1_and_2; mmc5.xlsx-Degrees_of_freedom_1-Unnamed_1
Caption: Supplementary file 6Functional classification of transcripts differentially expressed between Cluster 1 and Cluster 2
Genes (80): PI3, HSD11B1, CD38, MSR1, RETN, RGL1, SMIM1, UBD, SDSL, MT1E, BATF3, GDF15, CXCR2, CCL18, CH25H, IL1A, TNFRSF4, H2BC18, MT1M, SLPI, IRAK2, CTSL, P2RY6, PDE4DIP, PHLDA2, CCL3L3, PIR, HLA-DQA1, OLR1, CTSC, CXCL9, TNFRSF8, EXOC3L4, RNASE6, GPR84, LILRB5, MT1H, VCAN, EDN1, CISH, GCH1, HES4, JCHAIN, IL2RA, CMTM2, IGL, MAJIN, MDGA1, LEP, BATF2, SLAMF8, INHBA, NFXL1, C3, MT1X, PROCR, IGLL5, GBP3, HBEGF, GGT5, SCIMP, TNFRSF10C, MT1G, IFNG, SLC2A3, CCL8, CPNE5, TMEM45A, EBI3, KRT72, CCL4L2, CCL7, LAMB3, CCL3, NEURL3, CXCL10, MFSD2A, CXCL11, TNFSF15, DEFB1

Column: mmc4.xlsx-TB2_variable_genes-Unnamed_1
Caption: Supplementary file 4474 most variable transcripts (TB2-stimulated samples)
Genes (309): CLEC10A, LGALS2, MT1X, RNASE1, MAMSTR, TRPM2, HBQ1, APOC1, IFNG, MRC1, ORM1, DNAJB1, SAMD4A, ITLN1, CD38, ANG, TNFRSF10C, CAMP, TMEM158, PHACTR1, KIR2DS2, HBEGF, ALDH1A1, MT1E, GGTA1, PRRG4, ZNF683, HLA-DQB1, LEP, NFXL1, CCL4L2, ATG2A, JAG1, HLA-DQA2, C1QB, VAMP5, LAIR2, OLFM4, HCAR2, HSPH1, CXCR2, HBD, ORM2, CGREF1, NR4A2, DMTN, CHRM4, DEFA4, EGR3, PF4V1, IL6, FAM20A, PLPP3, OLR1, MGLL, APOE, HLA-DQB2, ALAS2, TBC1D2, CXCR1, EGR2, VWCE, TNFSF14, RGL1, TGM3, FAM3B, CCL17, CTSC, EXOC3L4, HSP90AA1, LAMP5, NEURL3, HILPDA, KCNJ2, THBS1, GPR84, MDGA1, C3, HSPA6, NCR3, NEURL1, SPINK1, FCRL5, SLCO2B1, H2BC18, TUBB2A, MYOM2, COL13A1, KRT72, CD274, HBZ, KREMEN1, TMEM176A, LCN2, STRADB, SCIMP, RNASE6, IFI27, PMP22, UBD, SLPI, CXCL11, MARCO, UTS2, SNCA, PAGE2B, TKTL1, BTNL3, TNFRSF4, SERPINH1, CDKL1, IGL, CPNE5, IL13, KLRC3, CISH, GDF15, RETN, RSAD2, NUPR1, KLHDC7B, MS4A7, IGLL1, FOSB, PAGE2, FGF13, MT1H, RTP4, ZC3H12C, VCAN, VNN1, FRMD3, PARPBP, TSPAN5, BATF3, BPI, CCL8, DCAF12, FGL2, VMO1, E2F2, CDCP1, FAS, FOLR3, LAMP3, TCL1A, PLA2G7, HBM, C1QA, HSPA1A, HLA-DQA1, APOBEC3A, SERPING1, IDO1, IGLL5, CMKLR1, SLC25A13, CCRL2, P2RX7, TNFRSF8, CLC, FCGR1A, PSPH, ANKRD22, EDN1, IL2RA, PVALB, GPER1, MS4A4A, SPATA21, MET, ADGRB1, MT1G, GMPR, GBP1, LILRB5, SEC14L3, EPB42, KLHDC8B, TFPI2, CH25H, HBG1, PIR, SMOX, MYOF, CYP4F3, PDE4DIP, GCH1, PGLYRP1, FFAR3, CMPK2, LRRD1, CCL20, VSTM1, PPP1R15A, BATF2, SLAMF8, HES4, APOBEC3B, CXCL3, PIGC, IDO2, TIFAB, GP1BB, SLC2A3, TFEC, FAXDC2, CXCL9, CMTM2, LMTK1, HSD11B1, IFIT1, ETV7, CCL7, THBD, AHSP, FSCN1, NECTIN2, CTSL, ANGPTL4, VEGFA, WARS1, CIITA, FAP, PDZK1IP1, MT1M, IGFBP7, P2RY14, FCGR2B, PROCR, CXCL2, ARRDC4, SYNM, GGT5, CLUH, CCL18, FLT1, IRF5, KRTAP19-2, MAB21L2, SERPINB2, TRIM58, PLA2G4C, TGM2, PDE2A, OSM, MS4A6A, MAJIN, LAP3, CHI3L1, JAKMIP2, MSR1, CCR2, IRAK2, DNAJA4, SPP1, PLAU, KRT1, SDSL, P2RY6, CDA, INHBA, SLC4A1, VSIG4, JCHAIN, CXCL5, IL27, RIT1, ARG1, HSPA1B, MMP19, TNFSF15, DEFB1, DEFA3, C4B, IFI6, PHLDA2, MFSD2A, TMEM45A, IL1A, EGLN3, FSD1, CCL3L3, MYBPH, PRSS36, LTF, LRRC70, SLC7A11, PABPC3, TMEM176B, SELENBP1, LAMB3, EREG, GBP3, CCL19, NRGN, CST6, CES1, IFIT1B, CEACAM8, SMIM1, CCL2, CCL3, HP, IFI44L, PI3, CXCL10, HPR, EBI3

Column: mmc5.xlsx-Degrees_of_freedom_2-Unnamed_1
Caption: Supplementary file 5MaSigPro results: transcripts SDE though time, Cluster 1 vs Cluster 2
Genes (46): CMTM2, MT1E, CISH, PI3, IL1A, IRAK2, CCL3L3, IFNG, GDF15, HBEGF, LAMB3, PHLDA2, INHBA, PIR, BATF3, CD38, MT1M, GPR84, TNFRSF10C, MT1H, MAJIN, TNFSF15, OLR1, CXCL9, GGT5, CCL3, EXOC3L4, CCL4L2, SLPI, CXCL10, SLAMF8, KRT72, UBD, CTSL, CPNE5, EBI3, TNFRSF4, RNASE6, TNFRSF8, HSD11B1, IL2RA, MT1G, EDN1, CCL18, MSR1, CCL8

Column: mmc1.xlsx-TB1_Visit1-Unnamed_1
Caption: Supplementary file 1Significantly differentially expressed (SDE) transcripts IGRA+ vs IGRA- in TB1 tubes at Visit (V) 1 and V2 and in TB2 tubes at V1 and V2
Genes (90): GBP5, TXN, TNFAIP6, PLIN2, PSMB3, TM6SF1, KARS1, PSME2, INHBA, CYRIA, LEP, P2RY14, KCNJ2, PLPPR2, MEDAG, RNASE4, IL27, GBP1, VAMP5, SH3BGR, IDO1, RASSF2, FBXL13, RBP7, CXCL9, PLAAT4, VNN1, NHSL2, CD274, CIITA, VPS9D1, TLE4, WARS1, FAM241A, APOL2, BATF2, HAL, APOL3, ASPHD2, MAN2A2, LMTK1, SLAMF8, RAB3D, GSAP, DAPK2, GCH1, THBD, SOCS1, TTF1, GBP3, WLS, RHEBL1, SLC49A4, ARAP3, PSTPIP2, TRAF3IP3, TRAFD1, MIIP, CD93, MAP2K4, CEP63, ANG, TRAF2, NUMB, LACTB, PECAM1, RNASE6, CACNB4, GPR84, GBP4, RUBCNL, ANKRD22, FAM174A, BNIP5, CXCL10, ETV7, SMCO4, CISH, ZNF230, LILRA1, CXCR1, PARP10, CASTOR1, TNFRSF8, UBD, SLAMF7, ZNF93, MID1IP1, EREG, SNX10
